Gene lists read by software from the paper's tables and supplementary files (Rummagene). Names were converted to human gene symbols, whatever the organism studied; row order is not kept.

Genes (19): CCR1 CCR10 CCR2 CCR3 CCR4 CCR6 CCR7 CD44 CX3CR1 CXCR2 CXCR3 CXCR4 CXCR5 ITGA5 ITGA6 ITGB1 ITGB2 SELL SELPLG
Column: mmc3.xlsx-pro_migratory_normalzied-Unnamed_1; mmc3.xlsx-pro_migratory_normalzied-Unnamed_11
Caption: provided a unique rhythmic molecular signature for each lineage (Figure 3A, Figures S3A–S3C, and **Table S2**)  Table S2. Diurnal Expression of Leukocyte Pro-migratory Factors, Related to Figure 3Expression data are normalized to peak levels (1,00). n.s. not significant; n.e. not expressed, due to higher isotype than molecule expression levels for all or most time points; Max MFI, expression at peak times

Paper: PMC6303219
